Paper: PMC9508557
Source: Rummagene, which extracts columns of genes from supplementary tables. Genes are given as human symbols even where the study used another organism, and not in the table's order.

Column: mmc2.xlsx-Table_S1-SLC_name; mmc3.xlsx-Table_S2-SLC_member
Caption: from the HGNC (Povey et al., 2001) and TCDB (Saier et al., 2021) databases (**Table S1**)  Table S1. Full list of SLC genes included in this work, related to Figure 1The table summarizes all 456 genes included in our analysis, as well as identifiers from Ensembl and Uniprot
Genes (432): CTNS, FLVCR1, FLVCR2, LETM1, LETM2, LETMD1, MAGT1, MFSD2A, MFSD2B, MPC1, MPC1L, MPC2, MPDU1, MTCH1, MTCH2, NIPA1, NIPA2, NIPAL1, NIPAL2, NIPAL3, NIPAL4, NPC1, NPC1L1, RHAG, RHBG, RHCG, SFXN1, SFXN2, SFXN3, SFXN4, SFXN5, SLC10A1, SLC10A2, SLC10A3, SLC10A4, SLC10A5, SLC10A6, SLC10A7, SLC11A1, SLC11A2, SLC12A1, SLC12A2, SLC12A3, SLC12A4, SLC12A5, SLC12A6, SLC12A7, SLC12A8, SLC12A9, SLC13A1, SLC13A2, SLC13A3, SLC13A4, SLC13A5, SLC14A1, SLC14A2, SLC15A1, SLC15A2, SLC15A3, SLC15A4, SLC15A5, SLC16A1, SLC16A10, SLC16A11, SLC16A12, SLC16A13, SLC16A14, SLC16A2, SLC16A3, SLC16A4, SLC16A5, SLC16A6, SLC16A7, SLC16A8, SLC16A9, SLC17A1, SLC17A2, SLC17A3, SLC17A4, SLC17A5, SLC17A6, SLC17A7, SLC17A8, SLC17A9, SLC18A1, SLC18A2, SLC18A3, SLC18B1, SLC19A1, SLC19A2, SLC19A3, SLC1A1, SLC1A2, SLC1A3, SLC1A4, SLC1A5, SLC1A6, SLC1A7, SLC20A1, SLC20A2, SLC22A1, SLC22A10, SLC22A11, SLC22A12, SLC22A13, SLC22A14, SLC22A15, SLC22A16, SLC22A17, SLC22A2, SLC22A23, SLC22A24, SLC22A25, SLC22A3, SLC22A31, SLC22A4, SLC22A5, SLC22A6, SLC22A7, SLC22A8, SLC22A9, SLC23A1, SLC23A2, SLC23A3, SLC24A1, SLC24A2, SLC24A3, SLC24A4, SLC24A5, SLC25A1, SLC25A10, SLC25A11, SLC25A12, SLC25A13, SLC25A14, SLC25A15, SLC25A16, SLC25A17, SLC25A18, SLC25A19, SLC25A2, SLC25A20, SLC25A21, SLC25A22, SLC25A23, SLC25A24, SLC25A25, SLC25A26, SLC25A27, SLC25A28, SLC25A29, SLC25A3, SLC25A30, SLC25A31, SLC25A32, SLC25A33, SLC25A34, SLC25A35, SLC25A36, SLC25A37, SLC25A38, SLC25A39, SLC25A4, SLC25A40, SLC25A41, SLC25A42, SLC25A43, SLC25A44, SLC25A45, SLC25A46, SLC25A47, SLC25A48, SLC25A5, SLC25A51, SLC25A52, SLC25A53, SLC25A6, SLC26A1, SLC26A11, SLC26A2, SLC26A3, SLC26A4, SLC26A5, SLC26A6, SLC26A7, SLC26A8, SLC26A9, SLC27A1, SLC27A2, SLC27A3, SLC27A4, SLC27A5, SLC27A6, SLC28A1, SLC28A2, SLC28A3, SLC29A1, SLC29A2, SLC29A3, SLC29A4, SLC2A1, SLC2A10, SLC2A11, SLC2A12, SLC2A13, SLC2A14, SLC2A2, SLC2A3, SLC2A4, SLC2A5, SLC2A6, SLC2A7, SLC2A8, SLC2A9, SLC30A1, SLC30A10, SLC30A2, SLC30A3, SLC30A4, SLC30A5, SLC30A6, SLC30A7, SLC30A8, SLC30A9, SLC31A1, SLC31A2, SLC32A1, SLC33A1, SLC33A2, SLC34A1, SLC34A2, SLC34A3, SLC35A1, SLC35A2, SLC35A3, SLC35A4, SLC35A5, SLC35B1, SLC35B2, SLC35B3, SLC35B4, SLC35C1, SLC35D1, SLC35D2, SLC35D3, SLC35D4, SLC35E1, SLC35E2B, SLC35E3, SLC35E4, SLC35F1, SLC35F2, SLC35F3, SLC35F4, SLC35F5, SLC35F6, SLC35G1, SLC35G2, SLC35G3, SLC35G4, SLC35G5, SLC35G6, SLC35H1, SLC36A1, SLC36A2, SLC36A3, SLC36A4, SLC37A1, SLC37A2, SLC37A3, SLC37A4, SLC38A1, SLC38A10, SLC38A11, SLC38A2, SLC38A3, SLC38A4, SLC38A5, SLC38A6, SLC38A7, SLC38A8, SLC38A9, SLC39A1, SLC39A10, SLC39A11, SLC39A12, SLC39A13, SLC39A14, SLC39A2, SLC39A3, SLC39A4, SLC39A5, SLC39A6, SLC39A7, SLC39A8, SLC39A9, SLC3A1, SLC3A2, SLC40A1, SLC41A1, SLC41A2, SLC41A3, SLC43A1, SLC43A2, SLC43A3, SLC44A1, SLC44A2, SLC44A3, SLC44A4, SLC44A5, SLC45A1, SLC45A2, SLC45A3, SLC45A4, SLC46A1, SLC46A2, SLC46A3, SLC47A1, SLC47A2, SLC48A1, SLC49A3, SLC49A4, SLC4A1, SLC4A10, SLC4A11, SLC4A2, SLC4A3, SLC4A4, SLC4A5, SLC4A7, SLC4A8, SLC4A9, SLC50A1, SLC51A, SLC51B, SLC52A1, SLC52A2, SLC52A3, SLC5A1, SLC5A10, SLC5A11, SLC5A12, SLC5A2, SLC5A3, SLC5A4, SLC5A5, SLC5A6, SLC5A7, SLC5A8, SLC5A9, SLC60A1, SLC60A2, SLC61A1, SLC66A1, SLC66A2, SLC66A3, SLC67A1, SLC6A1, SLC6A11, SLC6A12, SLC6A13, SLC6A14, SLC6A15, SLC6A16, SLC6A17, SLC6A18, SLC6A19, SLC6A2, SLC6A20, SLC6A3, SLC6A4, SLC6A5, SLC6A6, SLC6A7, SLC6A8, SLC6A9, SLC7A1, SLC7A10, SLC7A11, SLC7A13, SLC7A14, SLC7A2, SLC7A3, SLC7A4, SLC7A5, SLC7A6, SLC7A7, SLC7A8, SLC7A9, SLC8A1, SLC8A2, SLC8A3, SLC8B1, SLC9A1, SLC9A2, SLC9A3, SLC9A4, SLC9A5, SLC9A6, SLC9A7, SLC9A8, SLC9A9, SLC9B1, SLC9B2, SLC9C1, SLC9C2, SLCO1A2, SLCO1B1, SLCO1B3, SLCO1C1, SLCO2A1, SLCO2B1, SLCO3A1, SLCO4A1, SLCO4C1, SLCO5A1, SLCO6A1, SPNS1, SPNS2, SPNS3, SV2A, SV2B, SV2C, SVOP, SVOPL, TMEM144, TMEM165, TUSC3, UCP1, UCP2, UCP3, XPR1

Column: mmc2.xlsx-Table_S1-Ensembl_Gene
Genes (453): ANKH, CLN3, CTNS, FLVCR1, FLVCR2, LETM1, LETM2, LETMD1, MAGT1, MFSD1, MFSD11, MFSD12, MFSD2A, MFSD2B, MFSD6, MFSD6L, MFSD8, MPC1, MPC1L, MPC2, MPDU1, MTCH1, MTCH2, NIPA1, NIPA2, NIPAL1, NIPAL2, NIPAL3, NIPAL4, NPC1, NPC1L1, OCA2, RHAG, RHBG, RHCE, RHCG, RHD, SFXN1, SFXN2, SFXN3, SFXN4, SFXN5, SLC10A1, SLC10A2, SLC10A3, SLC10A4, SLC10A5, SLC10A6, SLC10A7, SLC11A1, SLC11A2, SLC12A1, SLC12A2, SLC12A3, SLC12A4, SLC12A5, SLC12A6, SLC12A7, SLC12A8, SLC12A9, SLC13A1, SLC13A2, SLC13A3, SLC13A4, SLC13A5, SLC14A1, SLC14A2, SLC15A1, SLC15A2, SLC15A3, SLC15A4, SLC15A5, SLC16A1, SLC16A10, SLC16A11, SLC16A12, SLC16A13, SLC16A14, SLC16A2, SLC16A3, SLC16A4, SLC16A5, SLC16A6, SLC16A7, SLC16A8, SLC16A9, SLC17A1, SLC17A2, SLC17A3, SLC17A4, SLC17A5, SLC17A6, SLC17A7, SLC17A8, SLC17A9, SLC18A1, SLC18A2, SLC18A3, SLC18B1, SLC19A1, SLC19A2, SLC19A3, SLC1A1, SLC1A2, SLC1A3, SLC1A4, SLC1A5, SLC1A6, SLC1A7, SLC20A1, SLC20A2, SLC22A1, SLC22A10, SLC22A11, SLC22A12, SLC22A13, SLC22A14, SLC22A15, SLC22A16, SLC22A17, SLC22A2, SLC22A23, SLC22A24, SLC22A25, SLC22A3, SLC22A31, SLC22A4, SLC22A5, SLC22A6, SLC22A7, SLC22A8, SLC22A9, SLC23A1, SLC23A2, SLC23A3, SLC24A1, SLC24A2, SLC24A3, SLC24A4, SLC24A5, SLC25A1, SLC25A10, SLC25A11, SLC25A12, SLC25A13, SLC25A14, SLC25A15, SLC25A16, SLC25A17, SLC25A18, SLC25A19, SLC25A2, SLC25A20, SLC25A21, SLC25A22, SLC25A23, SLC25A24, SLC25A25, SLC25A26, SLC25A27, SLC25A28, SLC25A29, SLC25A3, SLC25A30, SLC25A31, SLC25A32, SLC25A33, SLC25A34, SLC25A35, SLC25A36, SLC25A37, SLC25A38, SLC25A39, SLC25A4, SLC25A40, SLC25A41, SLC25A42, SLC25A43, SLC25A44, SLC25A45, SLC25A46, SLC25A47, SLC25A48, SLC25A5, SLC25A51, SLC25A52, SLC25A53, SLC25A6, SLC26A1, SLC26A11, SLC26A2, SLC26A3, SLC26A4, SLC26A5, SLC26A6, SLC26A7, SLC26A8, SLC26A9, SLC27A1, SLC27A2, SLC27A3, SLC27A4, SLC27A5, SLC27A6, SLC28A1, SLC28A2, SLC28A3, SLC29A1, SLC29A2, SLC29A3, SLC29A4, SLC2A1, SLC2A10, SLC2A11, SLC2A12, SLC2A13, SLC2A14, SLC2A2, SLC2A3, SLC2A4, SLC2A5, SLC2A6, SLC2A7, SLC2A8, SLC2A9, SLC30A1, SLC30A10, SLC30A2, SLC30A3, SLC30A4, SLC30A5, SLC30A6, SLC30A7, SLC30A8, SLC30A9, SLC31A1, SLC31A2, SLC32A1, SLC33A1, SLC33A2, SLC34A1, SLC34A2, SLC34A3, SLC35A1, SLC35A2, SLC35A3, SLC35A4, SLC35A5, SLC35B1, SLC35B2, SLC35B3, SLC35B4, SLC35C1, SLC35D1, SLC35D2, SLC35D3, SLC35D4, SLC35E1, SLC35E2B, SLC35E3, SLC35E4, SLC35F1, SLC35F2, SLC35F3, SLC35F4, SLC35F5, SLC35F6, SLC35G1, SLC35G2, SLC35G3, SLC35G4, SLC35G5, SLC35G6, SLC35H1, SLC36A1, SLC36A2, SLC36A3, SLC36A4, SLC37A1, SLC37A2, SLC37A3, SLC37A4, SLC38A1, SLC38A10, SLC38A11, SLC38A12, SLC38A2, SLC38A3, SLC38A4, SLC38A5, SLC38A6, SLC38A7, SLC38A8, SLC38A9, SLC39A1, SLC39A10, SLC39A11, SLC39A12, SLC39A13, SLC39A14, SLC39A2, SLC39A3, SLC39A4, SLC39A5, SLC39A6, SLC39A7, SLC39A8, SLC39A9, SLC3A1, SLC3A2, SLC40A1, SLC41A1, SLC41A2, SLC41A3, SLC43A1, SLC43A2, SLC43A3, SLC44A1, SLC44A2, SLC44A3, SLC44A4, SLC44A5, SLC45A1, SLC45A2, SLC45A3, SLC45A4, SLC46A1, SLC46A2, SLC46A3, SLC47A1, SLC47A2, SLC48A1, SLC49A3, SLC49A4, SLC4A1, SLC4A10, SLC4A11, SLC4A2, SLC4A3, SLC4A4, SLC4A5, SLC4A7, SLC4A8, SLC4A9, SLC50A1, SLC51A, SLC51B, SLC52A1, SLC52A2, SLC52A3, SLC5A1, SLC5A10, SLC5A11, SLC5A12, SLC5A2, SLC5A3, SLC5A4, SLC5A5, SLC5A6, SLC5A7, SLC5A8, SLC5A9, SLC60A1, SLC60A2, SLC61A1, SLC66A1, SLC66A2, SLC66A3, SLC67A1, SLC67A2, SLC68A1, SLC6A1, SLC6A11, SLC6A12, SLC6A13, SLC6A14, SLC6A15, SLC6A16, SLC6A17, SLC6A18, SLC6A19, SLC6A2, SLC6A20, SLC6A3, SLC6A4, SLC6A5, SLC6A6, SLC6A7, SLC6A8, SLC6A9, SLC71A1, SLC71A2, SLC75A1, SLC7A1, SLC7A10, SLC7A11, SLC7A13, SLC7A14, SLC7A2, SLC7A3, SLC7A4, SLC7A5, SLC7A6, SLC7A7, SLC7A8, SLC7A9, SLC8A1, SLC8A2, SLC8A3, SLC8B1, SLC9A1, SLC9A2, SLC9A3, SLC9A4, SLC9A5, SLC9A6, SLC9A7, SLC9A8, SLC9A9, SLC9B1, SLC9B2, SLC9C1, SLC9C2, SLCO1A2, SLCO1B1, SLCO1B3, SLCO1C1, SLCO2A1, SLCO2B1, SLCO3A1, SLCO4A1, SLCO4C1, SLCO5A1, SLCO6A1, SPNS1, SPNS2, SPNS3, SV2A, SV2B, SV2C, SVOP, SVOPL, TMEM144, TMEM165, TMEM184A, TMEM184B, TUSC3, UCP1, UCP2, UCP3, UNC93A, UNC93B1, XPR1

Column: mmc2.xlsx-Table_S1-Other_names
Genes (327): ANKH, APC2, CDC27, CTNS, FLVCR1, FLVCR2, LAT2, LETM1, LETM2, LETMD1, MAGT1, MFSD2A, MFSD2B, MPC1, MPC1L, MPC2, MPDU1, MTCH1, MTCH2, NIPA1, NIPA2, NIPAL1, NIPAL2, NIPAL3, NIPAL4, NPC1, NPC1L1, RHCE, RHD, SFXN1, SFXN2, SFXN3, SFXN4, SFXN5, SLC10A1, SLC10A2, SLC10A4, SLC10A7, SLC11A1, SLC12A1, SLC12A2, SLC12A3, SLC12A4, SLC12A5, SLC12A6, SLC12A7, SLC12A8, SLC13A3, SLC14A1, SLC14A2, SLC15A1, SLC15A2, SLC15A3, SLC15A4, SLC15A5, SLC16A11, SLC16A12, SLC16A13, SLC16A14, SLC16A2, SLC16A7, SLC16A9, SLC17A1, SLC17A2, SLC17A3, SLC17A5, SLC17A6, SLC17A7, SLC17A8, SLC17A9, SLC18A1, SLC18A2, SLC18B1, SLC19A2, SLC19A3, SLC1A6, SLC1A7, SLC20A1, SLC22A1, SLC22A10, SLC22A12, SLC22A13, SLC22A14, SLC22A15, SLC22A16, SLC22A17, SLC22A2, SLC22A23, SLC22A24, SLC22A25, SLC22A3, SLC22A31, SLC22A4, SLC22A5, SLC22A7, SLC22A8, SLC22A9, SLC23A1, SLC23A2, SLC23A3, SLC24A1, SLC24A2, SLC24A3, SLC24A4, SLC24A5, SLC25A17, SLC25A26, SLC25A29, SLC25A30, SLC25A34, SLC25A35, SLC25A38, SLC25A39, SLC25A40, SLC25A42, SLC25A43, SLC25A44, SLC25A45, SLC25A46, SLC25A47, SLC25A48, SLC25A51, SLC25A52, SLC25A53, SLC26A9, SLC27A1, SLC27A2, SLC27A3, SLC27A4, SLC27A5, SLC27A6, SLC28A1, SLC28A2, SLC28A3, SLC29A1, SLC29A2, SLC29A3, SLC29A4, SLC2A1, SLC2A11, SLC2A12, SLC2A13, SLC2A14, SLC2A2, SLC2A3, SLC2A4, SLC2A5, SLC2A6, SLC2A7, SLC30A1, SLC30A10, SLC30A2, SLC30A3, SLC30A4, SLC30A5, SLC30A6, SLC30A7, SLC30A8, SLC30A9, SLC31A2, SLC32A1, SLC33A2, SLC35A2, SLC35A3, SLC35A4, SLC35A5, SLC35B1, SLC35B2, SLC35B3, SLC35B4, SLC35C1, SLC35D1, SLC35D2, SLC35D3, SLC35D4, SLC35E1, SLC35E2B, SLC35E3, SLC35E4, SLC35F1, SLC35F2, SLC35F3, SLC35F4, SLC35F5, SLC35F6, SLC35G1, SLC35G2, SLC35G3, SLC35G4, SLC35G5, SLC35G6, SLC35H1, SLC36A2, SLC36A3, SLC36A4, SLC38A1, SLC38A10, SLC38A11, SLC38A12, SLC38A2, SLC38A3, SLC38A4, SLC38A5, SLC38A6, SLC38A7, SLC38A8, SLC38A9, SLC39A11, SLC39A9, SLC41A1, SLC41A2, SLC41A3, SLC43A2, SLC44A1, SLC44A2, SLC44A3, SLC44A4, SLC44A5, SLC45A1, SLC45A2, SLC45A3, SLC45A4, SLC46A1, SLC46A2, SLC46A3, SLC47A1, SLC47A2, SLC48A1, SLC49A3, SLC49A4, SLC4A1, SLC4A10, SLC4A11, SLC4A3, SLC4A4, SLC4A5, SLC4A8, SLC4A9, SLC52A1, SLC52A2, SLC52A3, SLC5A1, SLC5A10, SLC5A12, SLC5A2, SLC5A3, SLC5A4, SLC5A5, SLC5A6, SLC5A7, SLC5A8, SLC5A9, SLC60A1, SLC60A2, SLC61A1, SLC66A1, SLC66A2, SLC66A3, SLC67A1, SLC6A1, SLC6A11, SLC6A12, SLC6A13, SLC6A14, SLC6A15, SLC6A16, SLC6A17, SLC6A18, SLC6A19, SLC6A2, SLC6A20, SLC6A3, SLC6A4, SLC6A5, SLC6A6, SLC6A7, SLC6A8, SLC6A9, SLC75A1, SLC7A11, SLC7A13, SLC7A14, SLC7A3, SLC7A4, SLC7A6, SLC8A1, SLC8A2, SLC8A3, SLC8B1, SLC9A1, SLC9A2, SLC9A3, SLC9A4, SLC9A5, SLC9A6, SLC9A7, SLC9A8, SLC9A9, SLC9B1, SLC9B2, SLC9C2, SLCO1A2, SLCO1B1, SLCO1B3, SLCO1C1, SLCO2A1, SLCO2B1, SLCO3A1, SLCO4A1, SLCO4C1, SLCO5A1, SLCO6A1, SPNS1, SPNS2, SPNS3, SV2A, SV2B, SV2C, SVOP, SVOPL, TMEM144, TMEM165, TMEM184A, TMEM184B, TUSC3, UNC93A, XPR1

Column: mmc6.xlsx-Table_S8-SLC_Name
Caption: TM segments. For an interactive, online version of this figure see: https://itol.embl.de/tree/911416913099241661370120. See also **Tables S8**  Table S8. Summary of the 24 structural folds identified in our analysis, related to Figure 2 and Table 2We analyzed a subset of 436 SLC genes having at least 6 transmembrane segments. The table provides the fold name for each of the 436 genes
Genes (417): CLN3, CTNS, FLVCR1, FLVCR2, MFSD1, MFSD2A, MFSD2B, MFSD6, MFSD8, MPDU1, MTCH1, MTCH2, NIPA1, NIPA2, NIPAL1, NIPAL2, NIPAL3, NIPAL4, NPC1, NPC1L1, RHAG, RHBG, RHCG, SFXN1, SFXN2, SFXN3, SFXN4, SFXN5, SLC10A1, SLC10A2, SLC10A3, SLC10A4, SLC10A5, SLC10A6, SLC10A7, SLC11A1, SLC11A2, SLC12A1, SLC12A2, SLC12A3, SLC12A4, SLC12A5, SLC12A6, SLC12A7, SLC12A8, SLC12A9, SLC13A1, SLC13A2, SLC13A3, SLC13A4, SLC13A5, SLC14A1, SLC14A2, SLC15A1, SLC15A2, SLC15A3, SLC15A4, SLC15A5, SLC16A1, SLC16A10, SLC16A11, SLC16A12, SLC16A13, SLC16A14, SLC16A2, SLC16A3, SLC16A4, SLC16A5, SLC16A6, SLC16A7, SLC16A8, SLC16A9, SLC17A1, SLC17A2, SLC17A3, SLC17A4, SLC17A5, SLC17A6, SLC17A7, SLC17A8, SLC17A9, SLC18A1, SLC18A2, SLC18A3, SLC18B1, SLC19A1, SLC19A2, SLC19A3, SLC1A1, SLC1A2, SLC1A3, SLC1A4, SLC1A5, SLC1A6, SLC1A7, SLC20A1, SLC20A2, SLC22A1, SLC22A10, SLC22A11, SLC22A12, SLC22A13, SLC22A14, SLC22A15, SLC22A16, SLC22A17, SLC22A2, SLC22A23, SLC22A24, SLC22A25, SLC22A3, SLC22A31, SLC22A4, SLC22A5, SLC22A6, SLC22A7, SLC22A8, SLC22A9, SLC23A1, SLC23A2, SLC23A3, SLC24A1, SLC24A2, SLC24A3, SLC24A4, SLC24A5, SLC25A1, SLC25A10, SLC25A11, SLC25A12, SLC25A13, SLC25A14, SLC25A15, SLC25A16, SLC25A17, SLC25A18, SLC25A19, SLC25A2, SLC25A20, SLC25A21, SLC25A22, SLC25A23, SLC25A24, SLC25A25, SLC25A26, SLC25A27, SLC25A28, SLC25A29, SLC25A3, SLC25A30, SLC25A31, SLC25A32, SLC25A33, SLC25A34, SLC25A35, SLC25A36, SLC25A37, SLC25A38, SLC25A39, SLC25A4, SLC25A40, SLC25A41, SLC25A42, SLC25A43, SLC25A44, SLC25A45, SLC25A46, SLC25A47, SLC25A48, SLC25A5, SLC25A51, SLC25A52, SLC25A53, SLC25A6, SLC26A1, SLC26A11, SLC26A2, SLC26A3, SLC26A4, SLC26A5, SLC26A6, SLC26A7, SLC26A8, SLC26A9, SLC28A1, SLC28A2, SLC28A3, SLC29A1, SLC29A2, SLC29A3, SLC29A4, SLC2A1, SLC2A10, SLC2A11, SLC2A12, SLC2A13, SLC2A14, SLC2A2, SLC2A3, SLC2A4, SLC2A5, SLC2A6, SLC2A7, SLC2A8, SLC2A9, SLC30A1, SLC30A10, SLC30A2, SLC30A3, SLC30A4, SLC30A5, SLC30A6, SLC30A7, SLC30A8, SLC30A9, SLC32A1, SLC33A1, SLC33A2, SLC34A1, SLC34A2, SLC34A3, SLC35A1, SLC35A2, SLC35A3, SLC35A4, SLC35A5, SLC35B1, SLC35B2, SLC35B3, SLC35B4, SLC35C1, SLC35D1, SLC35D2, SLC35D3, SLC35D4, SLC35E1, SLC35E2B, SLC35E3, SLC35E4, SLC35F1, SLC35F2, SLC35F3, SLC35F4, SLC35F5, SLC35F6, SLC35G1, SLC35G2, SLC35G3, SLC35G4, SLC35G5, SLC35G6, SLC35H1, SLC36A1, SLC36A2, SLC36A3, SLC36A4, SLC37A1, SLC37A2, SLC37A3, SLC37A4, SLC38A1, SLC38A10, SLC38A11, SLC38A2, SLC38A3, SLC38A4, SLC38A5, SLC38A6, SLC38A7, SLC38A8, SLC38A9, SLC39A1, SLC39A10, SLC39A11, SLC39A12, SLC39A13, SLC39A14, SLC39A2, SLC39A3, SLC39A4, SLC39A5, SLC39A6, SLC39A7, SLC39A8, SLC39A9, SLC40A1, SLC41A1, SLC41A2, SLC41A3, SLC43A1, SLC43A2, SLC43A3, SLC44A1, SLC44A2, SLC44A3, SLC44A4, SLC44A5, SLC45A1, SLC45A2, SLC45A3, SLC45A4, SLC46A1, SLC46A2, SLC46A3, SLC47A1, SLC47A2, SLC49A3, SLC49A4, SLC4A1, SLC4A10, SLC4A11, SLC4A2, SLC4A3, SLC4A4, SLC4A5, SLC4A7, SLC4A8, SLC4A9, SLC50A1, SLC51A, SLC52A1, SLC52A2, SLC52A3, SLC5A1, SLC5A10, SLC5A11, SLC5A12, SLC5A2, SLC5A3, SLC5A4, SLC5A5, SLC5A6, SLC5A7, SLC5A8, SLC5A9, SLC60A1, SLC60A2, SLC61A1, SLC66A1, SLC66A2, SLC66A3, SLC67A1, SLC67A2, SLC6A1, SLC6A11, SLC6A12, SLC6A13, SLC6A14, SLC6A15, SLC6A16, SLC6A17, SLC6A18, SLC6A19, SLC6A2, SLC6A20, SLC6A3, SLC6A4, SLC6A5, SLC6A6, SLC6A7, SLC6A8, SLC6A9, SLC7A1, SLC7A10, SLC7A11, SLC7A13, SLC7A14, SLC7A2, SLC7A3, SLC7A4, SLC7A5, SLC7A6, SLC7A7, SLC7A8, SLC7A9, SLC8A1, SLC8A2, SLC8A3, SLC8B1, SLC9A1, SLC9A2, SLC9A3, SLC9A4, SLC9A5, SLC9A6, SLC9A7, SLC9A8, SLC9A9, SLC9B1, SLC9B2, SLC9C1, SLC9C2, SLCO1A2, SLCO1B1, SLCO1B3, SLCO1C1, SLCO2A1, SLCO2B1, SLCO3A1, SLCO4A1, SLCO4C1, SLCO5A1, SLCO6A1, SPNS1, SPNS2, SPNS3, SV2A, SV2B, SV2C, SVOP, SVOPL, TMEM144, TMEM165, UCP1, UCP2, UCP3, XPR1

Column: mmc4.xlsx-Table_S5-SLC_Genes
Caption: 6 (15 genes), SLC family 2 (14 genes), and SLC family 16 (13 genes) (**Table S5**)  Table S5. Orthologous groups of SLC genes and families, related to Figure 1 and Table 1Hierarchical orthologus groups were annotated using the OMA method. All 456 SLC genes studied in our work can be grouped into 181 groups. Orthologous groups including multiple SLC families or orphans, are highlighted using a gray background
Genes (100): CLN3, CTNS, LETM1, LETM2, LETMD1, MFSD1, MFSD6, MFSD6L, MFSD8, MPC2, OCA2, SFXN4, SLC10A3, SLC10A4, SLC10A5, SLC10A7, SLC12A8, SLC12A9, SLC14A1, SLC14A2, SLC15A5, SLC16A4, SLC18B1, SLC22A10, SLC22A14, SLC22A17, SLC22A23, SLC22A31, SLC23A3, SLC24A1, SLC25A46, SLC25A53, SLC26A11, SLC26A7, SLC26A8, SLC26A9, SLC30A4, SLC30A5, SLC30A6, SLC30A8, SLC30A9, SLC31A1, SLC31A2, SLC33A1, SLC33A2, SLC34A3, SLC35A5, SLC35B4, SLC35D4, SLC35F6, SLC35G1, SLC35G2, SLC38A10, SLC39A10, SLC39A11, SLC39A12, SLC39A4, SLC39A5, SLC39A6, SLC39A9, SLC3A1, SLC3A2, SLC40A1, SLC46A2, SLC48A1, SLC4A11, SLC4A9, SLC50A1, SLC51A, SLC51B, SLC5A5, SLC5A6, SLC5A7, SLC60A1, SLC60A2, SLC61A1, SLC66A1, SLC66A2, SLC68A1, SLC6A15, SLC6A16, SLC6A17, SLC6A5, SLC7A13, SLC7A14, SLC9A1, SLC9A2, SLC9A3, SLC9A4, SLC9A5, SLCO1A2, SLCO1C1, SLCO2A1, SLCO2B1, SLCO3A1, SVOP, TMEM144, TMEM165, UNC93B1, XPR1

Column: mmc5.xlsx-Table_S6-SLC_Name
Caption: the recommended quality to make accurate interpretations based on relative backbone position (STAR Methods, **Table S6**)  Table S6. Quality control of Alpha-Fold SLC structure models, related to Figure 1To account for the quality of structure models, we used the QScore provided by Alpha-Fold as well as an estimation of the fraction of disordered residues per model. We filtered models with a QScore larger than 0.5, which implies that at least 50% of residues in the model have backbones accurately modeled. Similarly, only models with an overall per-sequence disordered score smaller than 0.5 were considered in our analyses. As expecteed, both of these quantities are significantly associated
Genes (413): FLVCR1, FLVCR2, LETM1, LETM2, LETMD1, MAGT1, MFSD2A, MFSD2B, MPC1, MPC1L, MPC2, MTCH1, MTCH2, NIPA1, NIPA2, NIPAL1, NIPAL2, NIPAL3, NIPAL4, NPC1, RHAG, RHBG, RHCG, SFXN1, SFXN2, SFXN3, SFXN4, SFXN5, SLC10A1, SLC10A2, SLC10A3, SLC10A4, SLC10A5, SLC10A6, SLC10A7, SLC11A1, SLC11A2, SLC12A1, SLC12A2, SLC12A3, SLC12A4, SLC12A5, SLC12A6, SLC12A7, SLC12A8, SLC12A9, SLC13A1, SLC13A2, SLC13A3, SLC13A4, SLC13A5, SLC14A1, SLC14A2, SLC15A1, SLC15A2, SLC15A3, SLC15A4, SLC15A5, SLC16A1, SLC16A10, SLC16A12, SLC16A13, SLC16A14, SLC16A2, SLC16A3, SLC16A4, SLC16A5, SLC16A6, SLC16A7, SLC16A8, SLC16A9, SLC17A1, SLC17A2, SLC17A3, SLC17A4, SLC17A5, SLC17A6, SLC17A7, SLC17A8, SLC17A9, SLC18A1, SLC18A2, SLC18A3, SLC18B1, SLC19A1, SLC19A2, SLC19A3, SLC1A1, SLC1A2, SLC1A3, SLC1A4, SLC1A5, SLC1A6, SLC1A7, SLC20A1, SLC20A2, SLC22A1, SLC22A10, SLC22A11, SLC22A12, SLC22A13, SLC22A14, SLC22A15, SLC22A16, SLC22A17, SLC22A2, SLC22A23, SLC22A24, SLC22A25, SLC22A3, SLC22A4, SLC22A5, SLC22A6, SLC22A7, SLC22A8, SLC22A9, SLC23A1, SLC23A2, SLC23A3, SLC24A1, SLC24A2, SLC24A3, SLC24A4, SLC24A5, SLC25A1, SLC25A10, SLC25A11, SLC25A12, SLC25A13, SLC25A14, SLC25A15, SLC25A16, SLC25A17, SLC25A18, SLC25A19, SLC25A2, SLC25A20, SLC25A21, SLC25A22, SLC25A23, SLC25A24, SLC25A25, SLC25A26, SLC25A27, SLC25A28, SLC25A29, SLC25A3, SLC25A30, SLC25A31, SLC25A32, SLC25A33, SLC25A34, SLC25A35, SLC25A36, SLC25A37, SLC25A38, SLC25A39, SLC25A4, SLC25A40, SLC25A41, SLC25A42, SLC25A43, SLC25A44, SLC25A45, SLC25A46, SLC25A47, SLC25A48, SLC25A5, SLC25A51, SLC25A53, SLC25A6, SLC26A1, SLC26A11, SLC26A2, SLC26A3, SLC26A4, SLC26A5, SLC26A6, SLC26A7, SLC26A8, SLC26A9, SLC27A1, SLC27A2, SLC27A3, SLC27A4, SLC27A5, SLC27A6, SLC28A1, SLC28A2, SLC28A3, SLC29A1, SLC29A2, SLC29A3, SLC29A4, SLC2A1, SLC2A10, SLC2A11, SLC2A12, SLC2A13, SLC2A14, SLC2A2, SLC2A3, SLC2A4, SLC2A5, SLC2A6, SLC2A7, SLC2A8, SLC2A9, SLC30A1, SLC30A10, SLC30A2, SLC30A3, SLC30A4, SLC30A5, SLC30A6, SLC30A7, SLC30A8, SLC30A9, SLC31A1, SLC31A2, SLC32A1, SLC33A1, SLC33A2, SLC34A1, SLC34A2, SLC34A3, SLC35A1, SLC35A2, SLC35A3, SLC35A4, SLC35A5, SLC35B1, SLC35B2, SLC35B3, SLC35B4, SLC35C1, SLC35D1, SLC35D2, SLC35D3, SLC35D4, SLC35E1, SLC35E2B, SLC35E3, SLC35E4, SLC35F1, SLC35F2, SLC35F3, SLC35F5, SLC35F6, SLC35G1, SLC35G2, SLC35G3, SLC35G4, SLC35G5, SLC35G6, SLC35H1, SLC36A1, SLC36A2, SLC36A3, SLC36A4, SLC37A1, SLC37A2, SLC37A3, SLC38A1, SLC38A10, SLC38A11, SLC38A2, SLC38A3, SLC38A4, SLC38A5, SLC38A6, SLC38A7, SLC38A8, SLC38A9, SLC39A1, SLC39A10, SLC39A11, SLC39A12, SLC39A13, SLC39A14, SLC39A2, SLC39A4, SLC39A5, SLC39A6, SLC39A7, SLC39A8, SLC39A9, SLC3A1, SLC3A2, SLC40A1, SLC41A1, SLC41A2, SLC41A3, SLC43A1, SLC43A2, SLC43A3, SLC44A1, SLC44A2, SLC44A3, SLC44A4, SLC44A5, SLC45A1, SLC45A2, SLC45A3, SLC46A1, SLC46A2, SLC46A3, SLC47A1, SLC48A1, SLC49A3, SLC49A4, SLC4A1, SLC4A10, SLC4A11, SLC4A2, SLC4A3, SLC4A4, SLC4A5, SLC4A7, SLC4A8, SLC4A9, SLC50A1, SLC51A, SLC51B, SLC52A1, SLC52A2, SLC52A3, SLC5A1, SLC5A10, SLC5A11, SLC5A12, SLC5A2, SLC5A3, SLC5A4, SLC5A5, SLC5A6, SLC5A7, SLC5A8, SLC5A9, SLC60A1, SLC60A2, SLC61A1, SLC67A1, SLC6A1, SLC6A11, SLC6A12, SLC6A13, SLC6A14, SLC6A15, SLC6A16, SLC6A17, SLC6A18, SLC6A19, SLC6A2, SLC6A20, SLC6A3, SLC6A4, SLC6A5, SLC6A6, SLC6A7, SLC6A8, SLC6A9, SLC7A1, SLC7A10, SLC7A11, SLC7A13, SLC7A14, SLC7A2, SLC7A3, SLC7A4, SLC7A5, SLC7A6, SLC7A7, SLC7A8, SLC7A9, SLC8A1, SLC8A2, SLC8A3, SLC8B1, SLC9A1, SLC9A2, SLC9A3, SLC9A4, SLC9A5, SLC9A8, SLC9A9, SLC9B1, SLC9B2, SLC9C1, SLC9C2, SLCO1A2, SLCO1B1, SLCO1B3, SLCO1C1, SLCO2A1, SLCO3A1, SLCO4A1, SLCO4C1, SLCO5A1, SPNS1, SPNS2, SPNS3, SV2A, SV2B, SV2C, SVOP, SVOPL, TMEM165, TUSC3, UCP1, UCP2, UCP3, XPR1
